Source: Rummagene, which extracts columns of genes from supplementary tables. Genes are given as human symbols even where the study used another organism, and not in the table's order.

Genes (8): CACNA2D1, ANK2, SESN3, SLC10A2, APOE, FAM50B, TMEM65, MAP3K7
Column: 41593_2021_Article_999.nxml--Nearest_coding_gene_to_SNP
Caption: and sex, among other variables, we found that rs429358 was a proximal mod-QTL (within **1**)  TMT AD network mod-QTLsTMEM65SLC10A2SESN3CACNA2D1APOEFAM50BMAP3K7ANK2

Paper: PMC8825285
